Source: Rummagene, which extracts columns of genes from supplementary tables. Genes are given as human symbols even where the study used another organism, and not in the table's order.

Genes (6): HSPA5 SOD2 TNF SERPINH1 IL6 HMOX1
Column: main.pdf-11-Unnamed_0

Paper: PMC10319841
